Source: Rummagene, which extracts columns of genes from supplementary tables. Genes are given as human symbols even where the study used another organism, and not in the table's order.

Genes (1096): A1CF, A2M, A2ML1, ABCA12, ABCA3, ABCC4, ABCC6, ABHD1, ABHD16B, ABT1, ACACB, ACE, ACOX2, ACP4, ACRV1, ACSBG2, ACTA1, ACTN4, ACVRL1, ADAM11, ADAM12, ADAM22, ADAMTS16, ADAMTSL4, ADARB2, ADCY2, ADGRF3, ADORA1, ADRA2A, AFF3, AK5, AKAP19, ALDOB, ALK, ALOX12, ALOX15B, ALS2CL, ALX3, AMOT, AMPH, AMZ1, ANKDD1A, ANKRD40CL, ANKRD61, ANKRD65, ANLN, ANO7, ANXA13, APBA2, APC2, APLN, APLP1, APOL1, AR, ARC, ARGFX, ARHGEF25, ARHGEF38, ARL4D, ARRB1, ARRDC4, ARSL, ASB14, ASB16, ASPNAT, ASRGL1, ASZ1, ATP2A3, ATP6V1B1, ATP8B3, AURKB, AUTS2, AXIN2, B3GNT8, B4GALNT1, B4GALT4, BATF3, BBLN, BCAN, BDP1, BEND4, BEST3, BEX4, BIRC5, BLK, BLM, BMP2, BMP8A, BMP8B, BPIFB2, BRCA1, BRCA2, BRDT, BRINP2, BSN, BTBD19, BTBD7, BTNL9, BUB1, BUB1B, C16orf54, C16orf89, C18orf32, C1QL4, C1QTNF9B, C21orf140, C22orf23, C2orf72, C3, CA6, CABP4, CACNA1H, CACNA1S, CACNA2D2, CALCOCO1, CALML3, CAMK1, CAMK2N2, CAPN14, CAPN3, CAPNS2, CARNS1, CATIP, CBLN2, CBX2, CC2D2B, CCDC141, CCDC178, CCDC200, CCDC27, CCDC39, CCDC8, CCNB2, CCND2, CCNE2, CD160, CD302, CD320, CD37, CDC20, CDC20B, CDC25C, CDC42EP5, CDC45, CDC50B, CDC6, CDCA2, CDCA3, CDCA5, CDCA8, CDH13, CDH7, CDHR2, CDKN1A, CDKN2C, CDON, CDX2, CEACAM1, CEACAM5, CEACAM6, CECR2, CEMIP, CENPA, CENPF, CENPI, CENPM, CENPO, CEP55, CERS3, CERS4, CFAP126, CFAP157, CFAP52, CFD, CFHR4, CGB7, CGREF1, CHAD, CHN1, CHN2, CHRNA2, CHRNA3, CHRNB4, CHST10, CIMIP5, CIT, CITED4, CKMT2, CLCA2, CLCA4, CLDN11, CLDN14, CLDN18, CLDN3, CLEC19A, CLIC2, CLU, CNGB3, CNNM1, COBL, COCH, COL13A1, COL16A1, COL17A1, COL26A1, COL6A2, COL6A3, COLGALT2, COMMD3-BMI1, CORO7, COX6B2, CPEB1, CPLX3, CPPED1, CPVL, CPZ, CRACR2A, CRCT1, CRISPLD2, CRLF1, CRMP1, CRYAB, CRYBG2, CSAG3, CSGALNACT1, CSMD1, CSPG5, CST1, CST4, CSTA, CTAG2, CTCFL, CTNNA2, CTSH, CTSW, CXCR6, CYP26B1, CYP2C19, CYP3A5, CYP4F3, CYP8B1, CYYR1, DAGLA, DCAF12L2, DCAF4L2, DCC, DCLK1, DCLK2, DDI2, DDIAS, DDR1, DEFB1, DEFB132, DENND1C, DENND2C, DEPDC1, DGKA, DGKG, DHFR, DHRS9, DIP2C, DIPK1B, DIRAS1, DISP2, DLL1, DMBX1, DNAAF8, DNAH3, DNAJC22, DNM1, DPF1, DPYSL5, DRC2, DSCAM, DSCC1, DSG3, DTL, DTX4, DUOX1, DUOX2, DUOXA1, E2F1, E2F8, ECM1, EDIL3, EDN1, EEF1A2, EFR3B, EFS, EGFLAM, EHMT2, EIF3CL, EIF5AL1, ELAPOR2, ELN, ELOVL2, ELOVL4, EMCN, EME1, EMID1, ENHO, ENPP1, ENPP4, ENTPD1, EPHA5, EPHA7, ERC2, ERCC6L, ERMN, ESCO2, ESPL1, ESR2, ETV1, EXO1, EYA4, F13A1, F2RL3, F3, FABP3, FABP4, FADS2, FAM110B, FAM111B, FAM124A, FAM20A, FAM222A, FAM81A, FANCD2, FAP, FAR2, FBP1, FBP2, FBXW12, FCGR2A, FCGR2B, FCN1, FEZ1, FEZF1, FFAR2, FFAR4, FGF12, FGFR1, FGFR4, FILIP1L, FKBP6, FKBPL, FLRT2, FLRT3, FLT1, FMN2, FOLH1, FOLR3, FOXC2, FOXM1, FOXP2, FOXQ1, FPR3, FRMD4B, FSD1, FZD4, GAB3, GABRA3, GABRB3, GABRE, GADD45A, GALNT13, GALNT5, GAPDHS, GAREM2, GATA2, GBP6, GBX2, GCNT3, GFAP, GFI1B, GFPT2, GGT6, GHR, GINS1, GIPC2, GIPR, GJB2, GJB4, GJB5, GJB6, GJD3, GLB1L2, GLDC, GLI2, GLIS3, GLTPD2, GMPR, GNAZ, GNG13, GNG3, GNG7, GOLGA6L7, GP1BA, GPAT2, GPC3, GPER1, GPR119, GPR137C, GPR141, GPR158, GPR15LG, GPR162, GPR17, GPR27, GPX2, GRAMD1B, GRHL3, GRIN3A, GRPR, GSAP, GSN, GSTA1, GTSE1, HASPIN, HECW1, HES7, HEYL, HIGD1B, HJURP, HLA-DMB, HLA-E, HLX, HOATZ, HOXC10, HOXC12, HOXC5, HOXC6, HOXD10, HOXD11, HPCAL1, HPCAL4, HPD, HPN, HRNR, HS3ST1, HSPA1A, HSPA1B, HTR1F, HTR7, HUNK, IER5, IGDCC3, IGF2, IGFBP5, IGFBP7, IGFBPL1, IGSF6, IL16, IL17D, IL17RB, IL17REL, IL1A, IL1RN, IL20RA, IL20RB, IL3RA, IL7R, ILDR2, INHBB, IQCJ, IQCJ-SCHIP1, IQGAP2, IRGM, IRX4, ITGA11, ITGA2B, ITGAL, ITGB2, ITGB6, ITGB7, ITK, ITM2A, IVL, IZUMO2, JAKMIP1, JAKMIP3, JAM2, JCAD, KASH5, KBTBD11, KCNC1, KCNC3, KCNG3, KCNH1, KCNH2, KCNJ15, KCNK3, KCNK5, KCNQ4, KCNRG, KCP, KHK, KIAA0319, KIAA1549, KIF12, KIF14, KIF18B, KIF1A, KIF20A, KIF23, KIF2C, KIF4A, KIF5C, KIFC1, KLC3, KLF2, KLHDC7A, KLK10, KLK11, KLK2, KLK3, KLK5, KLK7, KLK8, KNDC1, KPNA7, KRT13, KRT14, KRT15, KRT16, KRT17, KRT19, KRT4, KRT5, KRT6A, KRT6B, KRT9, KSR2, L3MBTL4, LACC1, LAMC3, LARGE2, LAYN, LCN2, LCP1, LCTL, LEF1, LENG8, LGALS9B, LGSN, LHFPL5, LHX1, LHX2, LIMA1, LIN7A, LIPH, LMNB1, LMO3, LONRF2, LONRF3, LOXL3, LPIN2, LRIG1, LRMDA, LRRC3, LRRC36, LRRC38, LRRC4C, LRRC7, LRRC75A, LRRC8A, LRRN2, LURAP1L, LUZP2, LY6E, LYPD1, LYPD3, LYRM9, MAB21L4, MACC1, MAGEA12, MAGEA2, MAGEA2B, MAGEA3, MAGEC1, MAGED4, MAK, MAN1A1, MAP2K6, MAPK8IP1, MAPT, MARCHF1, MASP2, MATN1, MCF2L, MCM10, MCM2, MCM5, MDGA1, MDM2, MEGF11, MEI1, MEIOC, MESP1, MFAP2, MFAP4, MGAT5B, MILR1, MKI67, MMACHC, MME, MMP1, MMP2, MMP24, MMP28, MPP2, MPZL2, MSI1, MSMP, MSRA, MSX1, MT1A, MTMR7, MTSS1, MUC5B, MXRA5, MYADML2, MYBL2, MYBPC1, MYH11, MYL10, MYLK2, MYO1F, MYRIP, MYT1, MYZAP, NALF2, NAP1L3, NCAM2, NCAPG, NCAPG2, NCAPH, NCCRP1, NDC80, NEFH, NEIL3, NEK2, NES, NEUROD2, NFATC2, NFILZ, NGFR, NHLH2, NIM1K, NKAIN1, NKX2-1, NKX6-1, NLGN4Y, NLRP10, NLRP2, NNAT, NOMO1, NOTO, NOVA2, NPTX1, NPTX2, NPTXR, NR2F1, NR4A3, NR5A2, NRGN, NRIP2, NTF4, NUF2, NUP210, NUSAP1, NUTM2G, NYNRIN, ODAD2, ODAD3, OGDHL, OIP5, OLAH, OLFML2B, ONECUT2, OPRM1, OR10G4, OR2M4, OR2V2, OR4D9, OR6C4, OR7D4, ORC1, OVCH2, P2RX6, PACSIN1, PALM, PAPPA2, PAQR5, PARP1, PAX1, PBK, PCBP3, PCDH12, PCDH20, PCDHGB2, PDE11A, PDE3A, PDE8B, PDGFRL, PDLIM3, PDZD4, PDZK1IP1, PECAM1, PEDS1-UBE2V1, PERP, PGC, PGF, PHF1, PHOSPHO1, PIK3AP1, PIM1, PIMREG, PKDCC, PKMYT1, PLA2G3, PLA2G5, PLAAT1, PLCB1, PLCB4, PLCD1, PLCH1, PLCH2, PLCXD3, PLEKHB1, PLEKHG1, PLEKHG4B, PLEKHS1, PLIN4, PLIN5, PLK1, PLPP4, PLPPR4, PLXND1, PMP22, PNLIPRP3, PNMA6A, PNMA8A, PODXL, PODXL2, POF1B, POTEF, POTEI, POTEJ, PPM1H, PPP1R11, PPP1R14C, PPP1R9A, PRAME, PRC1, PRELP, PREX1, PRKAR2B, PRKCA, PRMT8, PRND, PROX2, PRR16, PRR27, PRR36, PRRG3, PRRT1B, PRRT2, PRRT4, PRRX2, PRSS21, PRTG, PRUNE2, PSMB8, PSTPIP2, PTAFR, PTCHD4, PTGIS, PTGS2, PTPRN, PTPRO, PTPRS, PYCR3, PYGO1, QPCT, QRFP, RAB15, RAB3B, RAD51, RAD54L, RADIL, RAET1L, RAMP1, RAPGEF3, RAPGEFL1, RARRES1, RARRES2, RASGEF1C, RASGRP1, RASSF2, RASSF6, RASSF9, RBM24, RBP1, RBPMS2, RCAN2, RECQL4, REDIC1, REEP1, RELN, RERG, RFLNB, RGL3, RGL4, RHCG, RHD, RHOH, RIMBP3C, RIMKLA, RING1, RIPOR2, RNASE7, RNF112, RNF128, RNF144A, RNF157, RNF182, RNFT2, ROR1, RPGRIP1, RPH3A, RPH3AL, RPL17-C18orf32, RPL36A-HNRNPH2, RPRML, RPS6KL1, RPS9, RRM2, RRN3, RSPO3, RTBDN, RTN1, RUMY2, RUMY3, RUMY4, RXRB, RYR3, S100A1, S100A14, S100A9, SAA2, SACK1B, SACK1E, SAMD11, SAPCD2, SAT1, SATB1, SBSPON, SCAMP5, SCARA5, SCARF1, SCEL, SCML2, SCN1B, SCN7A, SCN8A, SCOC, SDC3, SDS, SEC14L2, SEC14L6, SEPTIN3, SERPINA3, SERPINB13, SERPINB4, SERPINB5, SERPIND1, SFT2D3, SGO1, SHANK1, SHCBP1, SHISA3, SHISAL1, SHISAL2A, SIM2, SIRPB1, SIX2, SIX3, SKA3, SLAIN1, SLC11A1, SLC13A4, SLC15A2, SLC16A10, SLC16A4, SLC1A2, SLC22A11, SLC22A15, SLC22A31, SLC22A4, SLC23A1, SLC24A2, SLC25A18, SLC25A48, SLC26A1, SLC27A3, SLC2A9, SLC31A2, SLC34A3, SLC38A3, SLC38A5, SLC49A3, SLC4A11, SLC4A4, SLC51A, SLC6A14, SLC6A15, SLC7A14, SLC9A2, SLCO1A2, SLCO1B3, SLCO2B1, SLCO5A1, SLFNL1, SLIT1, SLIT3, SLPI, SMAD6, SMDT1, SMIM10L2A, SMIM36, SMIM45, SMPD3, SNTG1, SNX22, SOBP, SORBS1, SOX15, SOX7, SOX8, SP5, SPATA13, SPATA18, SPATA31C1, SPATC1, SPC24, SPC25, SPDEF, SPDYE1, SPDYE10, SPDYE12, SPDYE16, SPDYE2, SPDYE2B, SPDYE3, SPDYE5, SPDYE6, SPDYE9, SPESP1-NOX5, SPON1, SPON2, SPRR1A, SPRR1B, SPRR2A, SPRR2D, SPRR3, SRARP, SSTR1, SSTR2, SSTR5, ST6GALNAC2, STAB2, STC1, STEAP4, STIL, STOX1, SULT2A1, SV2C, SYCP1, SYNGR1, SYNM, SYT11, TAC4, TARP, TBX18, TBX20, TCN1, TEDC2, TERT, TESC, TESPA1, TET1, TFF2, TGFB3, TGM3, THBD, THBS2, TICRR, TIGD5, TIMM22, TIMP3, TK1, TLE2, TMC2, TMEFF2, TMEM108, TMEM140, TMEM145, TMEM150C, TMEM170B, TMEM178B, TMEM200A, TMEM200C, TMEM215, TMEM265, TMEM276-ZFTRAF1, TMEM97, TMPRSS6, TMPRSS9, TMT1B, TMTC1, TNFRSF14, TNFSF11, TNRC6C, TOP2A, TOX3, TP53I11, TP63, TPM2, TPO, TRIM17, TRIM22, TRIM29, TRIML2, TRPM2, TRPM8, TSPAN33, TTLL6, TTN, TTPA, TUBA3D, TUBA8, TUBB4A, TULP2, TUNAR, TVP23A, TYMS, TYRP1, UBE2C, UBE2S, UGT1A1, UGT1A6, UGT2B11, UGT8, UHRF1, UNC5A, UPK3BL2, USHBP1, USP13, UTP14C, VASH1, VASN, VAX2, VGLL1, VILL, VWA5B2, WDR62, WIPF3, WNK2, WNT10B, WT1, XAGE1A, XG, XKR5, XYLT1, ZBED2, ZBTB10, ZC3H6, ZFP36L2, ZIC1, ZIC2, ZIC4, ZIC5, ZNF239, ZNF280B, ZNF385B, ZNF662, ZNF695, ZNF716, ZNF727, ZNF730, ZNF750, ZNF83, ZNF99, ZUP1, ZWINT
Column: crc-25-0254_supplementary_table_1_supps1.xlsx-DEGs_-_Annotated_DESeq2_result-Supplemental_1

Genes (1098): A1CF, A2M, A2ML1, ABCA12, ABCA3, ABCC4, ABCC6, ABHD1, ABHD16B, ABT1, ACACB, ACE, ACOX2, ACP4, ACRV1, ACSBG2, ACTA1, ACTN4, ACVRL1, ADAM11, ADAM12, ADAM22, ADAMTS16, ADAMTSL4, ADARB2, ADCY2, ADGRF3, ADORA1, ADRA2A, AFF3, AK5, AKAP19, ALDOB, ALK, ALOX12, ALOX15B, ALS2CL, ALX3, AMOT, AMPH, AMZ1, ANKDD1A, ANKRD40CL, ANKRD61, ANKRD65, ANLN, ANO7, ANXA13, APBA2, APC2, APLN, APLP1, APOL1, AR, ARC, ARGFX, ARHGEF25, ARHGEF38, ARL4D, ARRB1, ARRDC4, ARSL, ASB14, ASB16, ASPNAT, ASRGL1, ASZ1, ATP2A3, ATP6V1B1, ATP8B3, AURKB, AUTS2, AXIN2, B3GNT8, B4GALNT1, B4GALT4, BATF3, BBLN, BCAN, BDP1, BEND4, BEST3, BEX4, BIRC5, BLK, BLM, BMP2, BMP8A, BMP8B, BPIFB2, BRCA1, BRCA2, BRDT, BRINP2, BSN, BTBD19, BTBD7, BTNL9, BUB1, BUB1B, C16orf54, C16orf89, C18orf32, C1QL4, C1QTNF9B, C21orf140, C22orf23, C2orf72, C3, CA6, CABP4, CACNA1H, CACNA1S, CACNA2D2, CALCOCO1, CALML3, CAMK1, CAMK2N2, CAPN14, CAPN3, CAPNS2, CARNS1, CATIP, CBLN2, CBX2, CC2D2B, CCDC141, CCDC178, CCDC200, CCDC27, CCDC39, CCDC8, CCNB2, CCND2, CCNE2, CD160, CD302, CD320, CD37, CDC20, CDC20B, CDC25C, CDC42EP5, CDC45, CDC50B, CDC6, CDCA2, CDCA3, CDCA5, CDCA8, CDH13, CDH7, CDHR2, CDKN1A, CDKN2C, CDON, CDX2, CEACAM1, CEACAM5, CEACAM6, CECR2, CEMIP, CENPA, CENPF, CENPI, CENPM, CENPO, CEP55, CERS3, CERS4, CFAP126, CFAP157, CFAP52, CFD, CFHR4, CGB7, CGREF1, CHAD, CHN1, CHN2, CHRNA2, CHRNA3, CHRNB4, CHST10, CIMIP5, CIT, CITED4, CKMT2, CLCA2, CLCA4, CLDN11, CLDN14, CLDN18, CLDN3, CLEC19A, CLIC2, CLU, CNGB3, CNNM1, COBL, COCH, COL13A1, COL16A1, COL17A1, COL26A1, COL6A2, COL6A3, COLGALT2, COMMD3-BMI1, CORO7, COX6B2, CPEB1, CPLX3, CPPED1, CPVL, CPZ, CRACR2A, CRCT1, CRISPLD2, CRLF1, CRMP1, CRYAB, CRYBG2, CSAG3, CSGALNACT1, CSMD1, CSPG5, CST1, CST4, CSTA, CTAG2, CTCFL, CTNNA2, CTSH, CTSW, CXCR6, CYP26B1, CYP2C19, CYP3A5, CYP4F3, CYP8B1, CYYR1, DAGLA, DCAF12L2, DCAF4L2, DCAF5, DCC, DCLK1, DCLK2, DDI2, DDIAS, DDR1, DEFB1, DEFB132, DENND1C, DENND2C, DEPDC1, DGKA, DGKG, DHFR, DHRS9, DIP2C, DIPK1B, DIRAS1, DISP2, DLL1, DMBX1, DNAAF8, DNAH3, DNAJC22, DNM1, DPF1, DPYSL5, DRC2, DSCAM, DSCC1, DSG3, DTL, DTX4, DUOX1, DUOX2, DUOXA1, E2F1, E2F8, ECM1, EDIL3, EDN1, EEF1A2, EFR3B, EFS, EGFLAM, EHMT2, EIF3CL, EIF5AL1, ELAPOR2, ELN, ELOVL2, ELOVL4, EMCN, EME1, EMID1, ENHO, ENPP1, ENPP4, ENTPD1, EPHA5, EPHA7, ERC2, ERCC6L, ERMN, ESCO2, ESPL1, ESR2, ETV1, EXO1, EYA4, F13A1, F2RL3, F3, FABP3, FABP4, FADS2, FAM110B, FAM111B, FAM124A, FAM20A, FAM222A, FAM81A, FANCD2, FAP, FAR2, FBP1, FBP2, FBXW12, FCGR2A, FCGR2B, FCN1, FEZ1, FEZF1, FFAR2, FFAR4, FGF12, FGFR1, FGFR4, FILIP1L, FKBP6, FKBPL, FLRT2, FLRT3, FLT1, FMN2, FOLH1, FOLR3, FOXC2, FOXM1, FOXP2, FOXQ1, FPR3, FRMD4B, FSD1, FZD4, GAB3, GABRA3, GABRB3, GABRE, GADD45A, GALNT13, GALNT5, GAPDHS, GAREM2, GATA2, GBP6, GBX2, GCNT3, GFAP, GFI1B, GFPT2, GGT6, GHR, GINS1, GIPC2, GIPR, GJB2, GJB4, GJB5, GJB6, GJD3, GLB1L2, GLDC, GLI2, GLIS3, GLTPD2, GMPR, GNAZ, GNG13, GNG3, GNG7, GOLGA6L7, GP1BA, GPAT2, GPC3, GPER1, GPR119, GPR137C, GPR141, GPR158, GPR15LG, GPR162, GPR17, GPR27, GPX2, GRAMD1B, GRHL3, GRIN3A, GRPR, GSAP, GSN, GSTA1, GTSE1, HASPIN, HECW1, HES7, HEYL, HIGD1B, HJURP, HLA-DMB, HLA-E, HLX, HOATZ, HOXC10, HOXC12, HOXC5, HOXC6, HOXD10, HOXD11, HPCAL1, HPCAL4, HPD, HPN, HRNR, HS3ST1, HSPA1A, HSPA1B, HTR1F, HTR7, HUNK, IER5, IGDCC3, IGF2, IGFBP5, IGFBP7, IGFBPL1, IGSF6, IL16, IL17D, IL17RB, IL17REL, IL1A, IL1RN, IL20RA, IL20RB, IL3RA, IL7R, ILDR2, INHBB, IQCJ, IQCJ-SCHIP1, IQGAP2, IRGM, IRX4, ITGA11, ITGA2B, ITGAL, ITGB2, ITGB6, ITGB7, ITK, ITM2A, IVL, IZUMO2, JAKMIP1, JAKMIP3, JAM2, JCAD, KASH5, KBTBD11, KCNC1, KCNC3, KCNG3, KCNH1, KCNH2, KCNJ15, KCNK3, KCNK5, KCNQ4, KCNRG, KCP, KHK, KIAA0319, KIAA1549, KIF12, KIF14, KIF18B, KIF1A, KIF20A, KIF23, KIF2C, KIF4A, KIF5C, KIFC1, KLC3, KLF2, KLHDC7A, KLK10, KLK11, KLK2, KLK3, KLK5, KLK7, KLK8, KNDC1, KPNA7, KRT13, KRT14, KRT15, KRT16, KRT17, KRT19, KRT4, KRT5, KRT6A, KRT6B, KRT9, KSR2, L3MBTL4, LACC1, LAMC3, LARGE2, LAYN, LCN2, LCP1, LCTL, LEF1, LENG8, LGALS9B, LGSN, LHFPL5, LHX1, LHX2, LIMA1, LIN7A, LIPH, LMNB1, LMO3, LONRF2, LONRF3, LOXL3, LPIN2, LRIG1, LRMDA, LRRC3, LRRC36, LRRC38, LRRC4C, LRRC7, LRRC75A, LRRC8A, LRRN2, LURAP1L, LUZP2, LY6E, LYPD1, LYPD3, LYRM9, MAB21L4, MACC1, MAGEA12, MAGEA2, MAGEA2B, MAGEA3, MAGEC1, MAGED4, MAK, MAN1A1, MAP2K6, MAPK8IP1, MAPT, MARCHF1, MASP2, MATN1, MCF2L, MCM10, MCM2, MCM5, MDGA1, MDM2, MEGF11, MEI1, MEIOC, MESP1, MFAP2, MFAP4, MGAT5B, MICOS10-NBL1, MILR1, MKI67, MMACHC, MME, MMP1, MMP2, MMP24, MMP28, MPP2, MPZL2, MSI1, MSMP, MSRA, MSX1, MT1A, MTMR7, MTSS1, MUC5B, MXRA5, MYADML2, MYBL2, MYBPC1, MYH11, MYL10, MYLK2, MYO1F, MYRIP, MYT1, MYZAP, NALF2, NAP1L3, NCAM2, NCAPG, NCAPG2, NCAPH, NCCRP1, NDC80, NEFH, NEIL3, NEK2, NES, NEUROD2, NFATC2, NFILZ, NGFR, NHLH2, NIM1K, NKAIN1, NKX2-1, NKX6-1, NLGN4Y, NLRP10, NLRP2, NNAT, NOMO1, NOTO, NOVA2, NOX5, NPTX1, NPTX2, NPTXR, NR2F1, NR4A3, NR5A2, NRGN, NRIP2, NTF4, NUF2, NUP210, NUSAP1, NUTM2G, NYNRIN, ODAD2, ODAD3, OGDHL, OIP5, OLAH, OLFML2B, ONECUT2, OPRM1, OR10G4, OR2M4, OR2V2, OR4D9, OR6C4, OR7D4, ORC1, OVCH2, P2RX6, PACSIN1, PALM, PAPPA2, PAQR5, PARP1, PAX1, PBK, PCBP3, PCDH12, PCDH20, PCDHGB2, PDE11A, PDE3A, PDE8B, PDGFRL, PDLIM3, PDZD4, PDZK1IP1, PECAM1, PEDS1-UBE2V1, PERP, PGC, PGF, PHF1, PHOSPHO1, PIK3AP1, PIM1, PIMREG, PKDCC, PKMYT1, PLA2G3, PLA2G5, PLAAT1, PLCB1, PLCB4, PLCD1, PLCH1, PLCH2, PLCXD3, PLEKHB1, PLEKHG1, PLEKHG4B, PLEKHS1, PLIN4, PLIN5, PLK1, PLPP4, PLPPR4, PLXND1, PMP22, PNLIPRP3, PNMA6A, PNMA8A, PODXL, PODXL2, POF1B, POTEF, POTEI, POTEJ, PPM1H, PPP1R11, PPP1R14C, PPP1R9A, PRAME, PRC1, PRELP, PREX1, PRKAR2B, PRKCA, PRMT8, PRND, PROX2, PRR16, PRR27, PRR36, PRRG3, PRRT1B, PRRT2, PRRT4, PRRX2, PRSS21, PRTG, PRUNE2, PSMB8, PSTPIP2, PTAFR, PTCHD4, PTGIS, PTGS2, PTPRN, PTPRO, PTPRS, PYCR3, PYGO1, QPCT, QRFP, RAB15, RAB3B, RAD51, RAD54L, RADIL, RAET1L, RAMP1, RAPGEF3, RAPGEFL1, RARRES1, RARRES2, RASGEF1C, RASGRP1, RASSF2, RASSF6, RASSF9, RBM24, RBP1, RBPMS2, RCAN2, RECQL4, REDIC1, REEP1, RELN, RERG, RFLNB, RGL3, RGL4, RHCG, RHD, RHOH, RIMBP3C, RIMKLA, RING1, RIPOR2, RNASE7, RNF112, RNF128, RNF144A, RNF157, RNF182, RNFT2, ROR1, RPGRIP1, RPH3A, RPH3AL, RPL17-C18orf32, RPL36A-HNRNPH2, RPRML, RPS6KL1, RPS9, RRM2, RRN3, RSPO3, RTBDN, RTN1, RUMY2, RUMY3, RUMY4, RXRB, RYR3, S100A1, S100A14, S100A9, SAA2, SACK1B, SACK1E, SAMD11, SAPCD2, SAT1, SATB1, SBSPON, SCAMP5, SCARA5, SCARF1, SCEL, SCML2, SCN1B, SCN7A, SCN8A, SCOC, SDC3, SDS, SEC14L2, SEC14L6, SEPTIN3, SERPINA3, SERPINB13, SERPINB4, SERPINB5, SERPIND1, SFT2D3, SGO1, SHANK1, SHCBP1, SHISA3, SHISAL1, SHISAL2A, SIM2, SIRPB1, SIX2, SIX3, SKA3, SLAIN1, SLC11A1, SLC13A4, SLC15A2, SLC16A10, SLC16A4, SLC1A2, SLC22A11, SLC22A15, SLC22A31, SLC22A4, SLC23A1, SLC24A2, SLC25A18, SLC25A48, SLC26A1, SLC27A3, SLC2A9, SLC31A2, SLC34A3, SLC38A3, SLC38A5, SLC49A3, SLC4A11, SLC4A4, SLC51A, SLC6A14, SLC6A15, SLC7A14, SLC9A2, SLCO1A2, SLCO1B3, SLCO2B1, SLCO5A1, SLFNL1, SLIT1, SLIT3, SLPI, SMAD6, SMDT1, SMIM10L2A, SMIM36, SMIM45, SMPD3, SNTG1, SNX22, SOBP, SORBS1, SOX15, SOX7, SOX8, SP5, SPATA13, SPATA18, SPATA31C1, SPATC1, SPC24, SPC25, SPDEF, SPDYE1, SPDYE10, SPDYE12, SPDYE16, SPDYE2, SPDYE2B, SPDYE3, SPDYE5, SPDYE6, SPDYE9, SPON1, SPON2, SPRR1A, SPRR1B, SPRR2A, SPRR2D, SPRR3, SRARP, SSTR1, SSTR2, SSTR5, ST6GALNAC2, STAB2, STC1, STEAP4, STIL, STOX1, SULT2A1, SV2C, SYCP1, SYNGR1, SYNM, SYT11, TAC4, TARP, TBX18, TBX20, TCN1, TEDC2, TERT, TESC, TESPA1, TET1, TFF2, TGFB3, TGM3, THBD, THBS2, TICRR, TIGD5, TIMM22, TIMP3, TK1, TLE2, TMC2, TMEFF2, TMEM108, TMEM140, TMEM145, TMEM150C, TMEM170B, TMEM178B, TMEM200A, TMEM200C, TMEM215, TMEM265, TMEM276-ZFTRAF1, TMEM97, TMPRSS6, TMPRSS9, TMT1B, TMTC1, TNFRSF14, TNFSF11, TNRC6C, TOP2A, TOX3, TP53I11, TP63, TPM2, TPO, TRIM17, TRIM22, TRIM29, TRIML2, TRPM2, TRPM8, TSPAN33, TTLL6, TTN, TTPA, TUBA3D, TUBA8, TUBB4A, TULP2, TUNAR, TVP23A, TYMS, TYRP1, UBE2C, UBE2S, UGT1A1, UGT1A6, UGT2B11, UGT8, UHRF1, UNC5A, UPK3BL2, USHBP1, USP13, UTP14C, VASH1, VASN, VAX2, VGLL1, VILL, VWA5B2, WDR62, WIPF3, WNK2, WNT10B, WT1, XAGE1A, XG, XKR5, XYLT1, ZBED2, ZBTB10, ZC3H6, ZFP36L2, ZIC1, ZIC2, ZIC4, ZIC5, ZNF239, ZNF280B, ZNF385B, ZNF662, ZNF695, ZNF716, ZNF727, ZNF730, ZNF750, ZNF83, ZNF99, ZUP1, ZWINT
Column: crc-25-0254_supplementary_table_1_supps1.xlsx-DEGs_-_Annotated_DESeq2_result-Unnamed_12

Genes (813): AADAT, ABCA1, ABCC11, ABI3BP, ABTB3, ACOT1, ACOXL, ACP3, ACSL4, ADAM19, ADAMTS15, ADAMTS6, ADCY7, ADPRH, ADRA2A, AFAP1L1, AGPS, AHNAK, AHNAK2, AKR1B1, AKR1C1, AKR1C3, ALDH3B1, ALOX15, ALOX15B, ALPK3, AMIGO2, AMPH, AMY2B, ANKRD33B, ANKS6, ANXA1, ANXA2, ANXA3, ANXA8, ANXA8L1, APCDD1, APOBEC3C, AR, AREG, ARFGEF3, ARHGAP22, ARHGAP23, ARHGAP6, ARHGEF28, ARMCX2, ARSI, ARSJ, ARTN, ARX, ASS1, ATP10A, ATP7B, ATP8A2, AXL, AZGP1, B3GALT5, BACE2, BCHE, BCL2L2-PABPN1, BDNF, BDP1, BEX3, BLACAT1, BMAL2, BMP4, BNC1, BNC2, BPIFB1, BPIFB2, BRINP1, BRINP2, BTBD7, C19orf33, C1GALT1, C6orf141, C9orf152, CADM1, CADPS2, CALB1, CALML3, CAMK2B, CAPG, CAPN13, CAPN14, CAPNS2, CAV1, CAV2, CAVIN2, CBLN2, CCBE1, CCDC178, CCDC74B, CCDC80, CCDC85A, CCDC9B, CCN1, CCN2, CCND2, CD109, CD163L1, CD274, CD40, CD44, CD68, CD70, CDA, CDC42EP5, CDH11, CDK19, CDK6, CDKN2B, CDRT4, CDX2, CDYL2, CEACAM20, CEACAM6, CELF2, CEP15, CERS1, CFAP20DC, CHRM1, CHRNA2, CHST15, CLCA4, CLCF1, CLDN1, CMBL, CNRIP1, CNTN4, CNTNAP3B, COL13A1, COL17A1, COL4A1, COL6A1, COL6A2, COLEC12, COXFA4L3, CPA4, CPAMD8, CPLX1, CPLX3, CPNE8, CRABP2, CRCT1, CRIM1, CRYM, CSAG1, CSAG3, CSF2, CSMD1, CSRNP3, CSRP2, CST1, CST6, CTAG1B, CTAG2, CTHRC1, CTSC, CXCL1, CXCL2, CXCL3, CXCL5, CXCL6, CXCL8, CYFIP2, CYP24A1, CYP2S1, CYP4F8, DAPL1, DAPP1, DCAF11, DCAF12L2, DCAF4L2, DCBLD2, DECR1, DEFB1, DEFB132, DEGS2, DEPTOR, DHRS9, DMKN, DNAH8, DOCK10, DPF3, DPYSL3, DSC3, DSCAM, DSEL, DUSP2, DUSP23, ECM1, EDIL3, EFEMP1, EFS, EGFL7, EGFLAM, EHD2, EIF5A2, ELAPOR1, ELFN2, ELK3, EML6, EMP1, EMP3, ENTPD2, EPGN, ERBIN, EVA1A, F5, FABP4, FABP5, FAM13C, FAP, FASN, FAT4, FBXO27, FCGRT, FERMT1, FGF2, FGF5, FGFBP1, FHL1, FHL2, FHOD3, FJX1, FLNC, FMNL2, FOLH1, FOLR3, FOSL1, FOXC1, FOXC2, FOXL1, FOXRED2, FPR3, FRMD4A, FSCN1, FXYD5, FYB1, FZD9, G0S2, GABRA3, GABRE, GADD45G, GALNT12, GALNT14, GALNT5, GALNT6, GATA3, GEM, GGT1, GJA1, GJB3, GJB4, GJB5, GJB6, GJC1, GLI2, GLIPR1, GLYATL1, GLYATL2, GNAI1, GNAL, GNG11, GNG2, GOLGA8H, GPAT3, GPR15LG, GPR176, GPR39, GPR87, GPT2, GRAMD1B, GREB1, GRIN1, GRIP1, GRM2, GSDME, GSTA1, GSTM1, GSTP1, GTF2H4, GUCY1A1, GUCY1A2, H1-2, H2AC18, H2BC4, HACD1, HAS2, HAS3, HBEGF, HDGFL3, HEPHL1, HHLA1, HKDC1, HLA-DMB, HLA-E, HMGA2, HMGCS2, HOXA1, HOXA3, HOXA9, HOXB3, HOXB5, HOXB6, HOXC12, HOXD10, HOXD11, HOXD8, HPN, HPSE, HPSE2, HRH1, HSD11B2, HSD3B7, HSPA1A, HYI, ICAM1, IFI16, IFI30, IFIT3, IFNE, IGF2, IGF2BP2, IGF2BP3, IGFBP2, IGFBP4, IGFBP6, IGFBP7, IL18, IL1A, IL1B, IL20RB, IL5RA, IL6, INPP1, INSYN1, IQANK1, IQCJ, IRX3, IRX4, ITGA3, ITGB1, ITGBL1, ITIH6, ITM2A, IVL, JAK1, KATNAL1, KCND2, KCNJ11, KCNMA1, KCTD12, KCTD14, KIAA1549L, KIF1A, KIFC3, KIRREL1, KITLG, KLF15, KLHDC7A, KLHL3, KLK2, KLK3, KLK4, KLK5, KLK8, KPNA7, KRT13, KRT17, KRT5, KRT6A, KRT6B, KRT7, KRT81, KRT83, KRT85, KRT86, KRT9, KYNU, L1CAM, LAMB3, LAMC2, LANCL3, LARGE1, LCA5, LCN2, LDHB, LDLRAD4, LDOC1, LEF1, LEMD1, LGALS1, LGALS3, LGALS9B, LHFPL6, LIF, LIN7A, LITAF, LMAN1L, LPAR1, LPCAT4, LRAT, LRFN2, LRRC24, LRRC26, LRRC31, LRRC4C, LRRC8C, LRRN1, LY6K, MAFB, MAGEA10, MAGEA12, MAGEA2, MAGEA2B, MAGEA3, MAGEC1, MAGED4B, MAML2, MAN1C1, MAP7D3, MAPK4, MAPK8IP2, MARCHF4, MARVELD1, MB, MB21D2, MCAM, MCCC2, MDFI, MDFIC, ME1, ME3, MEIS2, MET, MGLL, MICB, MID1, MMP14, MMP2, MMP20, MMP7, MMP9, MOAP1, MRC2, MSH2, MSN, MSX2, MT1G, MTCH2, MUC1, MXRA5, MXRA7, MYBPC1, MYEOV, MYLK, MYOF, NABP1, NAGS, NAIP, NAP1L3, NAV2, NCF2, NDUFA6, NEFH, NEFL, NEURL1, NEXN, NHS, NID1, NIPAL4, NKX3-1, NLRP2, NMI, NOS3, NOX1, NPM2, NSUN7, NTN4, NTSR1, NUDT16, NUDT8, NWD1, NXPH4, NYNRIN, OLFML2A, OPN3, OPRK1, OPRL1, OSBPL3, OVCH2, P2RY2, PALM2AKAP2, PAM, PAPPA2, PAX1, PCDH11Y, PCSK9, PDE3A, PDE5A, PDE8B, PDGFC, PDLIM4, PEG10, PER3, PFDN4, PGC, PGM2L1, PGM5, PHACTR3, PHLDA1, PHLDB2, PHTF1, PID1, PIK3CD, PLA2G2A, PLA2G3, PLA2G4A, PLA2R1, PLAAT1, PLAG1, PLAT, PLAU, PLAUR, PLCH2, PLCXD2, PLD1, PLEKHH2, PLK2, PLS3, PLSCR1, PLTP, PM20D2, PNLIPRP3, POGLUT3, POPDC3, POTEE, POTEI, POTEJ, PPARG, PPARGC1A, PPFIA2, PPFIBP2, PPM1L, PPP1R14C, PPP1R18, PPP1R1B, PRDM8, PRKCI, PRODH, PRR5L, PRRX2, PRSS12, PRSS16, PRSS21, PRTFDC1, PRUNE2, PSCA, PTGS2, PTHLH, PTPN14, PTPRH, PTPRK, PTPRM, PTX3, PXDC1, PYGL, QKI, QPCT, QSER1, RAB17, RAB32, RAB34, RAB36, RAB38, RAB6D, RAC2, RAI2, RAP1GAP, RASD1, RBMS1, REG4, RET, RFLNB, RFPL1, RGS11, RHCG, RIMBP3C, RIMS1, RIN1, RIN3, RIPOR2, RNASE7, RND3, RNF128, RNF150, RNF182, RNF207, RORC, RPL39L, RPS10-NUDT3, RSPO3, RTN4RL1, RXRB, S100A16, S100A2, S100A3, S100A4, S100A6, S100A9, S1PR5, SACK1A, SALL4, SAMD9, SARM1, SATB1, SBK1, SCEL, SCHIP1, SDC2, SEC22A, SELENOP, SEMA3E, SEMA3G, SEMA6A, SENP2, SERPINA1, SERPINB1, SERPINB13, SERPINB2, SERPINB5, SERPINB7, SERPINB8, SERPINE1, SFRP1, SFT2D3, SFTPA2, SGCE, SH2D5, SH3BGRL2, SH3GL2, SH3RF2, SHISAL1, SIMC1, SINHCAF, SIX1, SLAMF7, SLC12A7, SLC16A1, SLC16A2, SLC16A5, SLC22A23, SLC27A3, SLC36A1, SLC41A2, SLC43A1, SLC44A4, SLC45A2, SLC45A3, SLC46A3, SLC4A10, SLC6A15, SLC8A1, SLFN11, SLFN12, SLFN13, SLIT1, SLIT2, SMARCA1, SMIM22, SMYD2, SNAI2, SNAPC1, SNED1, SNTB1, SNX10, SOCS3, SPART, SPATA18, SPATA6, SPDYE9, SPEG, SPHK1, SPOCD1, SPON2, SPRR1A, SPRR1B, SPRR2A, SPRR2D, SPRR3, SPRY2, SPRY4, SRGN, SSPN, SSTR1, ST6GALNAC2, STAT4, STAT6, STK32A, STOM, STOX2, STX2, SULF2, SYNC, SYNE1, SYNPO, SYT16, TAGLN2, TARP, TBC1D3D, TBX18, TCEAL7, TCEAL9, TCN1, TENM1, TENM3, TENT5A, TENT5B, TERT, TFEB, TFPI2, TGFB2, TGFBI, TGFBR2, TGM3, THSD4, TIAM1, TIGD5, TIMM22, TIMP1, TIMP2, TINAGL1, TIPARP, TM4SF1, TMBIM1, TMEFF2, TMEM100, TMEM139, TMEM156, TMEM200A, TMEM215, TMEM255B, TMEM265, TMPRSS2, TMSB10, TMSB4X, TMT1A, TNFAIP2, TNFRSF10D, TNFRSF11A, TNFRSF14, TNFRSF6B, TNFSF9, TNNT1, TNS4, TOR4A, TOX3, TPBG, TRIM38, TRIM47, TRIM6, TRIP6, TRNP1, TRPC1, TRPV6, TSPAN18, TSPAN6, TSPOAP1, TTC22, TTC39A, TTC6, TUBB6, UBASH3B, UBE2L6, UCHL1, UGT2B11, UGT2B15, UGT2B17, ULBP2, UPK3BL2, UPP1, USP2, UTP14C, VCAN, VEGFC, VGLL1, VIM, VIPR1, VSIR, VSTM5, WLS, WNT4, WNT7A, WT1, XAGE1A, XYLT1, YPEL4, ZBED2, ZBTB16, ZBTB42, ZEB1, ZFHX4, ZIC1, ZIC4, ZNF22, ZNF365, ZNF385D, ZNF516, ZNF613, ZNF703, ZNF711
Column: crc-25-0254_supplementary_table_2_supps2.xlsx-DEGs_-_Annotated_DESeq2_result-Supplemental_2; crc-25-0254_supplementary_table_3_supps3.xlsx-DEGs_-_Annotated_DESeq2_result-Supplemental_3

Genes (814): AADAT, ABCA1, ABCC11, ABI3BP, ABTB3, ACOT1, ACOXL, ACP3, ACSL4, ADAM19, ADAMTS15, ADAMTS6, ADCY7, ADPRH, ADRA2A, AFAP1L1, AGPS, AHNAK, AHNAK2, AKR1B1, AKR1C1, AKR1C3, ALDH3B1, ALOX15, ALOX15B, ALPK3, AMIGO2, AMPH, AMY2B, ANKRD33B, ANKS6, ANXA1, ANXA2, ANXA3, ANXA8, ANXA8L1, APCDD1, APOBEC3C, AR, AREG, ARFGEF3, ARHGAP22, ARHGAP23, ARHGAP6, ARHGEF28, ARMCX2, ARSI, ARSJ, ARTN, ARX, ASS1, ATP10A, ATP7B, ATP8A2, AXL, AZGP1, B3GALT5, BACE2, BCHE, BCL2L2-PABPN1, BDNF, BDP1, BEX3, BLACAT1, BMAL2, BMP4, BNC1, BNC2, BPIFB1, BPIFB2, BRINP1, BRINP2, BTBD7, C19orf33, C1GALT1, C6orf141, C9orf152, CADM1, CADPS2, CALB1, CALML3, CAMK2B, CAPG, CAPN13, CAPN14, CAPNS2, CAV1, CAV2, CAVIN2, CBLN2, CCBE1, CCDC178, CCDC74B, CCDC80, CCDC85A, CCDC9B, CCN1, CCN2, CCND2, CD109, CD163L1, CD274, CD40, CD44, CD68, CD70, CDA, CDC42EP5, CDH11, CDK19, CDK6, CDKN2B, CDRT4, CDX2, CDYL2, CEACAM20, CEACAM6, CELF2, CEP15, CERS1, CFAP20DC, CHRM1, CHRNA2, CHST15, CLCA4, CLCF1, CLDN1, CMBL, CNRIP1, CNTN4, CNTNAP3B, COL13A1, COL17A1, COL4A1, COL6A1, COL6A2, COLEC12, COXFA4L3, CPA4, CPAMD8, CPLX1, CPLX3, CPNE8, CRABP2, CRCT1, CRIM1, CRYM, CSAG1, CSAG3, CSF2, CSMD1, CSRNP3, CSRP2, CST1, CST6, CTAG1B, CTAG2, CTHRC1, CTSC, CXCL1, CXCL2, CXCL3, CXCL5, CXCL6, CXCL8, CYFIP2, CYP24A1, CYP2S1, CYP4F8, DAPL1, DAPP1, DCAF11, DCAF12L2, DCAF4L2, DCAF5, DCBLD2, DECR1, DEFB1, DEFB132, DEGS2, DEPTOR, DHRS9, DMKN, DNAH8, DOCK10, DPF3, DPYSL3, DSC3, DSCAM, DSEL, DUSP2, DUSP23, ECM1, EDIL3, EFEMP1, EFS, EGFL7, EGFLAM, EHD2, EIF5A2, ELAPOR1, ELFN2, ELK3, EML6, EMP1, EMP3, ENTPD2, EPGN, ERBIN, EVA1A, F5, FABP4, FABP5, FAM13C, FAP, FASN, FAT4, FBXO27, FCGRT, FERMT1, FGF2, FGF5, FGFBP1, FHL1, FHL2, FHOD3, FJX1, FLNC, FMNL2, FOLH1, FOLR3, FOSL1, FOXC1, FOXC2, FOXL1, FOXRED2, FPR3, FRMD4A, FSCN1, FXYD5, FYB1, FZD9, G0S2, GABRA3, GABRE, GADD45G, GALNT12, GALNT14, GALNT5, GALNT6, GATA3, GEM, GGT1, GJA1, GJB3, GJB4, GJB5, GJB6, GJC1, GLI2, GLIPR1, GLYATL1, GLYATL2, GNAI1, GNAL, GNG11, GNG2, GOLGA8H, GPAT3, GPR15LG, GPR176, GPR39, GPR87, GPT2, GRAMD1B, GREB1, GRIN1, GRIP1, GRM2, GSDME, GSTA1, GSTM1, GSTP1, GTF2H4, GUCY1A1, GUCY1A2, H1-2, H2AC18, H2BC4, HACD1, HAS2, HAS3, HBEGF, HDGFL3, HEPHL1, HHLA1, HKDC1, HLA-DMB, HLA-E, HMGA2, HMGCS2, HOXA1, HOXA3, HOXA9, HOXB3, HOXB5, HOXB6, HOXC12, HOXD10, HOXD11, HOXD8, HPN, HPSE, HPSE2, HRH1, HSD11B2, HSD3B7, HSPA1A, HYI, ICAM1, IFI16, IFI30, IFIT3, IFNE, IGF2, IGF2BP2, IGF2BP3, IGFBP2, IGFBP4, IGFBP6, IGFBP7, IL18, IL1A, IL1B, IL20RB, IL5RA, IL6, INPP1, INSYN1, IQANK1, IQCJ, IRX3, IRX4, ITGA3, ITGB1, ITGBL1, ITIH6, ITM2A, IVL, JAK1, KATNAL1, KCND2, KCNJ11, KCNMA1, KCTD12, KCTD14, KIAA1549L, KIF1A, KIFC3, KIRREL1, KITLG, KLF15, KLHDC7A, KLHL3, KLK2, KLK3, KLK4, KLK5, KLK8, KPNA7, KRT13, KRT17, KRT5, KRT6A, KRT6B, KRT7, KRT81, KRT83, KRT85, KRT86, KRT9, KYNU, L1CAM, LAMB3, LAMC2, LANCL3, LARGE1, LCA5, LCN2, LDHB, LDLRAD4, LDOC1, LEF1, LEMD1, LGALS1, LGALS3, LGALS9B, LHFPL6, LIF, LIN7A, LITAF, LMAN1L, LPAR1, LPCAT4, LRAT, LRFN2, LRRC24, LRRC26, LRRC31, LRRC4C, LRRC8C, LRRN1, LY6K, MAFB, MAGEA10, MAGEA12, MAGEA2, MAGEA2B, MAGEA3, MAGEC1, MAGED4B, MAML2, MAN1C1, MAP7D3, MAPK4, MAPK8IP2, MARCHF4, MARVELD1, MB, MB21D2, MCAM, MCCC2, MDFI, MDFIC, ME1, ME3, MEIS2, MET, MGLL, MICB, MID1, MMP14, MMP2, MMP20, MMP7, MMP9, MOAP1, MRC2, MSH2, MSN, MSX2, MT1G, MTCH2, MUC1, MXRA5, MXRA7, MYBPC1, MYEOV, MYLK, MYOF, NABP1, NAGS, NAIP, NAP1L3, NAV2, NCF2, NDUFA6, NEFH, NEFL, NEURL1, NEXN, NHS, NID1, NIPAL4, NKX3-1, NLRP2, NMI, NOS3, NOX1, NPM2, NSUN7, NTN4, NTSR1, NUDT16, NUDT8, NWD1, NXPH4, NYNRIN, OLFML2A, OPN3, OPRK1, OPRL1, OSBPL3, OVCH2, P2RY2, PALM2AKAP2, PAM, PAPPA2, PAX1, PCDH11Y, PCSK9, PDE3A, PDE5A, PDE8B, PDGFC, PDLIM4, PEG10, PER3, PFDN4, PGC, PGM2L1, PGM5, PHACTR3, PHLDA1, PHLDB2, PHTF1, PID1, PIK3CD, PLA2G2A, PLA2G3, PLA2G4A, PLA2R1, PLAAT1, PLAG1, PLAT, PLAU, PLAUR, PLCH2, PLCXD2, PLD1, PLEKHH2, PLK2, PLS3, PLSCR1, PLTP, PM20D2, PNLIPRP3, POGLUT3, POPDC3, POTEE, POTEI, POTEJ, PPARG, PPARGC1A, PPFIA2, PPFIBP2, PPM1L, PPP1R14C, PPP1R18, PPP1R1B, PRDM8, PRKCI, PRODH, PRR5L, PRRX2, PRSS12, PRSS16, PRSS21, PRTFDC1, PRUNE2, PSCA, PTGS2, PTHLH, PTPN14, PTPRH, PTPRK, PTPRM, PTX3, PXDC1, PYGL, QKI, QPCT, QSER1, RAB17, RAB32, RAB34, RAB36, RAB38, RAB6D, RAC2, RAI2, RAP1GAP, RASD1, RBMS1, REG4, RET, RFLNB, RFPL1, RGS11, RHCG, RIMBP3C, RIMS1, RIN1, RIN3, RIPOR2, RNASE7, RND3, RNF128, RNF150, RNF182, RNF207, RORC, RPL39L, RPS10-NUDT3, RSPO3, RTN4RL1, RXRB, S100A16, S100A2, S100A3, S100A4, S100A6, S100A9, S1PR5, SACK1A, SALL4, SAMD9, SARM1, SATB1, SBK1, SCEL, SCHIP1, SDC2, SEC22A, SELENOP, SEMA3E, SEMA3G, SEMA6A, SENP2, SERPINA1, SERPINB1, SERPINB13, SERPINB2, SERPINB5, SERPINB7, SERPINB8, SERPINE1, SFRP1, SFT2D3, SFTPA2, SGCE, SH2D5, SH3BGRL2, SH3GL2, SH3RF2, SHISAL1, SIMC1, SINHCAF, SIX1, SLAMF7, SLC12A7, SLC16A1, SLC16A2, SLC16A5, SLC22A23, SLC27A3, SLC36A1, SLC41A2, SLC43A1, SLC44A4, SLC45A2, SLC45A3, SLC46A3, SLC4A10, SLC6A15, SLC8A1, SLFN11, SLFN12, SLFN13, SLIT1, SLIT2, SMARCA1, SMIM22, SMYD2, SNAI2, SNAPC1, SNED1, SNTB1, SNX10, SOCS3, SPART, SPATA18, SPATA6, SPDYE9, SPEG, SPHK1, SPOCD1, SPON2, SPRR1A, SPRR1B, SPRR2A, SPRR2D, SPRR3, SPRY2, SPRY4, SRGN, SSPN, SSTR1, ST6GALNAC2, STAT4, STAT6, STK32A, STOM, STOX2, STX2, SULF2, SYNC, SYNE1, SYNPO, SYT16, TAGLN2, TARP, TBC1D3D, TBX18, TCEAL7, TCEAL9, TCN1, TENM1, TENM3, TENT5A, TENT5B, TERT, TFEB, TFPI2, TGFB2, TGFBI, TGFBR2, TGM3, THSD4, TIAM1, TIGD5, TIMM22, TIMP1, TIMP2, TINAGL1, TIPARP, TM4SF1, TMBIM1, TMEFF2, TMEM100, TMEM139, TMEM156, TMEM200A, TMEM215, TMEM255B, TMEM265, TMPRSS2, TMSB10, TMSB4X, TMT1A, TNFAIP2, TNFRSF10D, TNFRSF11A, TNFRSF14, TNFRSF6B, TNFSF9, TNNT1, TNS4, TOR4A, TOX3, TPBG, TRIM38, TRIM47, TRIM6, TRIP6, TRNP1, TRPC1, TRPV6, TSPAN18, TSPAN6, TSPOAP1, TTC22, TTC39A, TTC6, TUBB6, UBASH3B, UBE2L6, UCHL1, UGT2B11, UGT2B15, UGT2B17, ULBP2, UPK3BL2, UPP1, USP2, UTP14C, VCAN, VEGFC, VGLL1, VIM, VIPR1, VSIR, VSTM5, WLS, WNT4, WNT7A, WT1, XAGE1A, XYLT1, YPEL4, ZBED2, ZBTB16, ZBTB42, ZEB1, ZFHX4, ZIC1, ZIC4, ZNF22, ZNF365, ZNF385D, ZNF516, ZNF613, ZNF703, ZNF711
Column: crc-25-0254_supplementary_table_2_supps2.xlsx-DEGs_-_Annotated_DESeq2_result-Unnamed_12; crc-25-0254_supplementary_table_3_supps3.xlsx-DEGs_-_Annotated_DESeq2_result-Unnamed_12

Paper: PMC12490968
